Gene lists read by software from the paper's tables and supplementary files (Rummagene). Names were converted to human gene symbols, whatever the organism studied; row order is not kept.

Genes (14): C1QTNF9, JAK1, PIK3CA, RNF17, ITPR1, GOLGA6L1, RBFA, ZNF780A, FOLR1, CCT4, RWDD1, MXRA5, GBP1, INSL4
Column: oncotarget-08-37032.nxml--Gene
Caption: only but with potential implication in cancer were selected for targeted re-sequencing validation (Table **2**)  Variants in GBM_9 selected for targeted re-sequencing validation and their status in LoLoPicker and MuTect callsGBP1C1QTNF9PIK3CAINSL4FOLR1RNF17ZNF780AMXRA5JAK1CCT4GOLGA6L1ITPR1RBFARWDD1

Paper: PMC5514890
